Paper: PMC9079251
Gene lists read by software from the paper's tables and supplementary files (Rummagene). Names were converted to human gene symbols, whatever the organism studied; row order is not kept.

Column: main.nxml--Gene
Caption: Fisher Scientific. The qRT-PCR was performed for quantitation of gene expression using specific primers (**Table 1**)  Primer sequencesELDRAURKAPLK1CDC25CCDK1CCNB1FOXM1CTCFNORAD18s
Genes (7): CDK1, PLK1, CCNB1, AURKA, FOXM1, CTCF, CDC25C
